Paper: PMC9822106 (part 21 of 178)
Source: Rummagene, which extracts columns of genes from supplementary tables. Genes are given as human symbols even where the study used another organism, and not in the table's order.

Column: pcbi.1010761.s009.xlsx-Endo_GEMs-V2217
Genes (26): LRCH3, BTBD9, CBX7, CCDC141, ZNF783, PRKCH, ITGA10, ID2, CLN3, AFAP1L2, ARSD, KRT8, CAMK2G, TP53I11, ULK3, TATDN2, ZNF148, MINDY2, ISG20, TAMALIN, STK32C, TIMP2, GNPAT, PXN, OSBPL11, ANKH

Column: pcbi.1010761.s009.xlsx-Endo_GEMs-V2218
Genes (29): UIMC1, TUBGCP6, UQCC5, ABCA7, CHD3, ASF1A, CUX1, ZNF417, PPP1R9B, CXCL6, CAPN7, ABCB7, UBXN11, CRKL, KDM4B, COL6A1, PHLDA2, NPIPB5, ACACB, SRRT, IRGQ, SYNC, INTS1, PXK, BGN, RTP4, RAPGEF2, RUBCN, RAMP3

Column: pcbi.1010761.s009.xlsx-Endo_GEMs-V2219
Genes (28): ST6GAL1, MTMR3, STRIP1, NPEPPS, GON4L, CNST, ZNFX1, GLMN, ZNF267, UAP1, BTN3A3, TP53I11, PTMA, NFE2L3, ZNF254, MICA, TCF7L2, TM4SF18, CLCN6, TUBB, SMIM14, IGF1, S100PBP, SIRPB2, CGAS, KDM1B, MLXIP, SUPT6H

Column: pcbi.1010761.s009.xlsx-Endo_GEMs-V2220
Genes (23): DGKH, MON1B, S100PBP, NISCH, TNRC18, RNF41, TMEM120B, AKAP7, KLF16, UBN2, SLC26A11, TBPL1, ZNF654, SLC25A20, CXCR3, MGRN1, ZNF345, ANKRD42, FBXO28, ZNF451, TNFAIP3, TRIM21, SCLT1

Column: pcbi.1010761.s009.xlsx-Endo_GEMs-V2221
Genes (29): ZNF76, JAM2, SOX4, TMSB15B, C17orf67, NBPF20, SMNDC1, CDKN1A, WDR26, DHX8, PUS10, PRCP, SERTAD3, SEMA4F, PPP2R5A, UBXN7, PTP4A3, EXOG, RUNDC1, SCN1B, STAG1, FAABTP, DPYSL2, DNAJC5, RGCC, AASDH, TEPSIN, NXPE3, BTBD7

Column: pcbi.1010761.s009.xlsx-Endo_GEMs-V2222
Genes (26): ARIH2, NVL, ACACB, SMOX, PRPF3, SEC24B, IL6ST, ZNF626, RIC1, SLC39A9, MAML2, ADAM15, FOXN2, RBSN, TXNIP, RASGRP3, FBN1, VIM, PPP1R3E, FBXO42, RIN3, CCDC71L, PCIF1, TSC22D1, CRIP2, POLR3A

Column: pcbi.1010761.s009.xlsx-Endo_GEMs-V2223
Genes (26): PRKAG2, DENND6B, TCF7, ZSWIM6, COL4A1, TAF1C, DYRK1B, SETDB2, RBM10, CEP290, MCOLN1, ADM5, ZFAND2A, ANXA1, NUP58, RPRD2, PUS7L, PHF3, LAMA3, EXD3, PRMT7, SEC23IP, CBLL1, CEP170, MIIP, PLXNA3

Column: pcbi.1010761.s009.xlsx-Endo_GEMs-V2224
Genes (26): RECQL, CHML, ZFYVE27, VHL, WNT2, JMJD6, MCM9, PGGT1B, AEBP1, TCEANC2, CYB5D1, RENBP, NBAS, CCND2, CLASP1, XBP1, ADNP, KSR1, CRYAB, NXF1, SLC25A20, LETMD1, RPS3, BTN3A1, TBCD, NAALADL1

Column: pcbi.1010761.s009.xlsx-Endo_GEMs-V2225
Genes (26): PGM2L1, EML2, ABRAXAS1, SPAG9, SWSAP1, ZKSCAN1, H4C3, ITGA5, GMPR, GK5, RFLNB, CHKB, RHBDD1, ZNF169, TRIM13, FBXO42, FLOT2, TDRD3, ZSCAN16, SPRR2E, IFI6, AK9, KMT5B, TLR8, TTPAL, ITFG1

Column: pcbi.1010761.s009.xlsx-Endo_GEMs-V2226
Genes (26): TENT2, CYP27A1, U2AF1L4, IKZF5, PELI1, CCN2, ZNF573, GPRIN3, LDLRAP1, FABP3, FHIP2B, PAN3, SDR16C5, CHD1L, ADNP, KLF4, GRB10, CYTH3, SHC1, SEC24D, ELL, PDLIM5, KLHL27, HRH2, BORCS6, PATL1

Column: pcbi.1010761.s009.xlsx-Endo_GEMs-V2227
Genes (25): TMEM245, HGSNAT, VCAN, SBF1, CISH, LCOR, DFFB, ARHGAP29, COL4A2, RCOR3, SLC10A7, SMURF2, LTBP4, SHLD2, MGA, ZIK1, RPGR, RANGRF, SEC23IP, LRRC8C, TMEM260, RNF125, ZNF736, SAMD10, BACH1

Column: pcbi.1010761.s009.xlsx-Endo_GEMs-V2228
Genes (28): GCC1, TMEM91, FCHSD2, MED13, TUBGCP4, MTMR9, BAG3, EGR3, SF3B3, SLC71A2, IRAK2, DENND5A, RAB3GAP1, SOCS5, RNF138, NFATC2IP, CGRRF1, SPARC, POLR3E, BLTP2, NEK4, TTC33, MBD5, PGM2L1, PELI2, APC, MTHFR, HTRA1

Column: pcbi.1010761.s009.xlsx-Endo_GEMs-V2229
Genes (29): YTHDC2, ZBED5, NUAK2, HRH2, NBPF11, RPS27, ATOSA, ABCA2, NCOA3, CPE, DEGS2, JAG2, ZNF439, PPIC, ZNF568, PROX1, RAB21, DDX39B, ZNF862, NR2C1, RFXAP, UBOX5, ADGRE1, SLC16A11, PMP22, PPWD1, SPRY1, BTAF1, ELMO1

Column: pcbi.1010761.s009.xlsx-Endo_GEMs-V2230
Genes (27): CLEC2D, LYAR, NBPF15, PBXIP1, NBPF20, METTL22, KIAA1143, MTA2, NUP58, SBNO2, IER2, USP4, ECM2, SMAD1, CBR4, C6orf136, POLR3E, COL9A3, NPRL2, FIG4, ZNF419, FKBP15, DDHD2, ARHGEF2, TM4SF1, C18orf32, EHMT1

Column: pcbi.1010761.s009.xlsx-Endo_GEMs-V2231
Genes (24): NEIL1, CAV1, SLC9A6, CLK2, HTT, STX1A, OSTM1, COQ7, USP18, PLEKHN1, AGO4, LRBA, TEPSIN, NOCT, ZNF236, PATL1, ARRDC3, RAMP2, CEBPD, HEATR1, RREB1, TAF1, HIVEP2, HIPK3

Column: pcbi.1010761.s009.xlsx-Endo_GEMs-V2232
Genes (24): ETV6, CTHRC1, DDIT4, POLR2M, MAN2A1, PRR7, ZSCAN9, FMR1, CEP295, PHLDA1, MAP4K5, OGG1, UAP1, RAF1, B4GALT1, MATN2, CHD1L, OXNAD1, MAP3K7, GALK2, STIM2, PXK, NKAPD1, RNF39

Column: pcbi.1010761.s009.xlsx-Endo_GEMs-V2233
Genes (24): PDLIM1, ZMYM3, VPS11, LRRC58, CARD11, RBSN, SESN2, NR2C1, DUOX1, AGAP4, VEZF1, ZNF790, CAVIN3, ZNF267, RAB9A, STMN3, MCM9, TOB2, BTG2, GATAD1, AKAP8, TRAPPC14, PGGT1B, SUCO

Column: pcbi.1010761.s009.xlsx-Endo_GEMs-V2234
Genes (27): SLC33A1, S100A9, COG1, AGA, DHX8, NCK2, FOSB, ZNF76, AASDH, TAB2, TMEM192, GREM1, SPIN2B, TSPAN4, ANKRD49, TRAPPC9, METTL4, FRYL, SLCO4A1, EDNRB, BLTP1, PLEKHO2, ANKRA2, GATAD2A, SLC39A10, HERC3, MAP1B

Column: pcbi.1010761.s009.xlsx-Endo_GEMs-V2235
Genes (27): RASA2, ULK3, ZNF345, SPATA6, SMURF2, ACAD8, TRIM58, PBRM1, CD24, PNP, MPZ, MXD1, PRRC2B, ZNF280D, KANSL1, FGFR1, MEX3C, KIF3A, PIAS3, NUFIP2, LRRC37B, NPLOC4, PODXL, MIGA1, TRIM25, MAPKAPK2, POLG2

Column: pcbi.1010761.s009.xlsx-Endo_GEMs-V2236
Genes (26): TBP, CREB3L2, PHC3, BRCC3, CD9, HERC5, RGS16, ZNF765, LYAR, PRPF39, TRAPPC10, COL1A2, CCNL2, FMOD, SMPDL3A, SNCG, CHML, PPP1R16B, ACP5, PLAUR, TOPORS, FHIT, CYP4V2, CTHRC1, TRIM8, RFXAP

Column: pcbi.1010761.s009.xlsx-Endo_GEMs-V2237
Genes (27): TLE3, OLFML2A, ZNF699, POMT1, NPPC, PAXBP1, HAUS2, TRAPPC9, PCNX1, ACAD8, UBR1, MEF2A, NTHL1, ADPRM, NFKB1, ABR, RREB1, JAK2, ST3GAL2, SYNM, NAA40, ZDHHC7, MED13L, RCAN2, SPIDR, SLC5A3, DRC8

Column: pcbi.1010761.s009.xlsx-Endo_GEMs-V2238
Genes (26): PLCXD1, SERPINE1, ZNF100, ZNF644, FHIT, WDR48, ZNF891, ZNF605, NLRX1, TNRC6C, LAPTM4A, UBXN7, TNFRSF4, MARF1, BTBD7, ZRANB1, RIN3, ESAM, ZMYM3, TMEM161B, SEC16A, ANO6, DENND4B, TTC21B, RNF24, CPT1A

Column: pcbi.1010761.s009.xlsx-Endo_GEMs-V2239
Genes (26): FAM117A, PHKB, AGPAT3, SAMD4B, BCL9L, KAT6B, MTMR11, IDE, SETDB2, ZNF280B, WWC3, DCAF16, DNAJC10, PDZD8, RASA3, ZNF512, TNFSF12, SAT1, PTTG1, LYSMD3, CCL20, CD14, STAB1, DLC1, RABGAP1, GON4L

Column: pcbi.1010761.s009.xlsx-Endo_GEMs-V2240
Genes (27): C2CD4B, ZDHHC6, THAP6, SLC18B1, TK1, XKR8, TFCP2, CTDP1, ELF4, KIAA0930, MARCKS, DUSP6, SAMD4B, TCEAL9, CAPN10, FBXO28, RASA1, EPB41, ZNF276, ESF1, SH3BGRL2, ESCO1, AGO1, PANK4, CCPG1, UQCC5, GON4L

Column: pcbi.1010761.s009.xlsx-Endo_GEMs-V2241
Genes (26): NEDD1, SETD1A, RCBTB2, DYNLT2, TRIQK, FAR2, NCOA1, ANO9, FAR1, PLCB1, PSMA6, PMEPA1, IFIT3, TAPT1, BBS2, PPP1R12B, DHX30, UBXN11, LAYN, PPM1M, F2R, YTHDF3, JAK2, CA11, BTG1, NAALADL1

Column: pcbi.1010761.s009.xlsx-Endo_GEMs-V2242
Genes (27): OPA1, SLC17A5, UFL1, SCRN2, SCYL2, CCDC71L, BCDIN3D, TBC1D9, CLASP2, HCFC2, POLR2A, TLE1, RORA, ENO3, ARHGEF2, TNRC18, ZNF790, FRMD4A, RHOBTB3, RHBDF2, RBM34, S100A9, SOCS5, FAM91A1, CXCL11, ZNF747, TATDN2

Column: pcbi.1010761.s009.xlsx-Endo_GEMs-V2243
Genes (27): SOCS5, ATAD2, ARRDC2, DYRK1B, TFDP2, MRPS31, USP22, RAB3GAP2, CRIM1, NBN, FBXO11, ACTN1, IDE, SECTM1, ZNF12, REXO1, TMEM209, FOSL2, JADE1, ZNF528, ZBTB21, CENATAC, CRYAB, NRF1, MOB1B, CYTH3, PHF8

Column: pcbi.1010761.s009.xlsx-Endo_GEMs-V2244
Genes (24): BRWD3, AGFG2, MED14, FANK1, FHIT, ZNF121, LDLR, RASA2, TAGLN, NUP214, NAIF1, RNF169, METTL15, ZNF480, TAF6L, ZNF845, BCAS3, ANKRD42, GNA13, JDP2, ALDH2, ATOSB, TMEM167B, SATB1

Column: pcbi.1010761.s009.xlsx-Endo_GEMs-V2245
Genes (27): SETD4, ENPEP, ZNF143, ATP6V1B2, APMAP, IL32, PLCL1, AQR, CPT1A, KIF13B, PITPNM2, ZFR, ENPP4, AGTPBP1, TMTC1, USP9Y, FYRD1, COL1A1, JUP, MED16, TFRC, CXCL2, FAM184A, CLDN15, TMEM60, MON2, RAP1GDS1

Column: pcbi.1010761.s009.xlsx-Endo_GEMs-V2246
Genes (27): MYEF2, MAGT1, NGLY1, ITM2A, UPF3B, PRRC2A, ZFPM1, C21orf91, METTL17, SEMA6A, IQSEC1, CIPC, ZKSCAN1, ARHGAP17, RNF141, EPM2AIP1, TAPT1, HAUS3, NISCH, TMEM181, ASXL2, ARID3B, MED17, JUNB, ZBTB18, INTS6L, FOSB

Column: pcbi.1010761.s009.xlsx-Endo_GEMs-V2247
Genes (23): TRAPPC8, SMARCA2, NPLOC4, CEP120, KIF1B, SUN1, SLC46A3, FCER1G, DOCK5, NEK9, PABIR2, RIF1, RBM10, PRPF39, IFIT3, RBMXL1, VPS41, NEO1, ETFBKMT, HAUS3, PIK3C2A, LDLR, ZNF557

Column: pcbi.1010761.s009.xlsx-Endo_GEMs-V2248
Genes (27): IL1RN, NR2F1, WDR11, JAG1, WASHC1, COQ10A, CD200, KAT7, MDFIC, PDS5A, SYMPK, PRRT2, DISC1, RFX1, TLK1, ABHD17A, DNAJC16, GJA1, WRN, RFX2, CSF2RB, AKAP7, E2F3, TCF4, TECPR1, PATL2, JCHAIN

Column: pcbi.1010761.s009.xlsx-Endo_GEMs-V2249
Genes (27): NR2C2, MON1B, ZNF682, TUT7, MFSD8, GATAD1, RAB33B, FZD10, MT1E, ARID2, MLLT11, AHR, ZNF292, APMAP, CXorf38, ZNF626, TMEM158, MON2, CDH5, DTNBP1, KRT86, SCGB3A1, H6PD, STAU2, DENND11, PDK1, IRAG1

Column: pcbi.1010761.s009.xlsx-Endo_GEMs-V2250
Genes (25): SERF1A, BAMBI, CSF1, TMED5, TMEM273, CCPG1, DIP2B, SGTB, KLRK1, SGSH, ZDHHC18, SLC2A3, BAZ2B, BRWD3, TUBA1C, BRAF, ZNF385D, CHRNB1, PRR14L, CWF19L1, ABCA1, DST, SBNO2, JAG1, UBE4B

Column: pcbi.1010761.s009.xlsx-Endo_GEMs-V2251
Genes (27): RAB30, PRRC2B, MAN1C1, IRAK2, EDEM1, FBXO9, NDE1, ACAT1, RALGPS2, DENND4B, YBX3, OAS2, OBI1, F2R, SORD, CNN3, TSHZ2, ACTA2, ANTXR2, TOP3B, CDC42EP3, ANKRD36C, ZNF468, CDKAL1, CLCN5, UBR4, TP53I11

Column: pcbi.1010761.s009.xlsx-Endo_GEMs-V2252
Genes (29): ZFYVE16, ERAP1, PRKD3, MICAL1, BICRAL, ZFYVE26, OSTM1, VWF, CPD, FCF1, S100A7, SUCO, BTN2A1, ASPSCR1, XRN1, GJA4, SLC25A36, GNGT2, PIKFYVE, CNEP1R1, TARS3, DCTN4, TRPM7, TXNRD1, RPRD1B, ARHGAP1, PLPPR2, BATF, ELF4

Column: pcbi.1010761.s009.xlsx-Endo_GEMs-V2253
Genes (29): NISCH, KCNMA1, POLG, KRT7, MAP3K12, PNPT1, ZNF680, USP51, MICAL1, KAT6B, CPE, TSLIG3C, JAG2, P4HA2, PIEZO1, HSPA6, USE1, PIK3C2B, NRROS, RPRD2, CLOCK, RIT1, RPRD1B, TOGARAM1, XPA, OLFML3, WWC3, CYTH3, SLC31A2

Column: pcbi.1010761.s009.xlsx-Endo_GEMs-V2254
Genes (28): BMPR2, MON1B, XBP1, SPHK1, TSLIG3C, LTN1, HAUS3, NRGN, SCX, FAM53C, ADCY4, TGFB3, PPFIBP1, SCLT1, VPS11, STAM, IFT38, ZNF821, SAMTOR, ETV2, PTBP2, TRIM23, FAM111A, EML3, CEP170, FBXO48, VPS36, TOP3B

Column: pcbi.1010761.s009.xlsx-Endo_GEMs-V2255
Genes (25): ING3, ASNSD1, ZNF891, IST1, TMX3, DYNLL2, DNASE1, BIRC3, MYO6, ZNF77, ATXN7, MAGT1, TK1, RDH13, CDK6, GSTP1, C5orf63, CTSO, S100A11, POLR3E, MSL1, FAM53C, PLAC9, ZCWPW1, PHTF2

Column: pcbi.1010761.s009.xlsx-Endo_GEMs-V2256
Genes (25): ZNF76, USP35, LGALS8, SGK1, FLVCR1, ATG16L2, OTULINL, KMT2D, USP47, NUP50, BTAF1, MLLT6, LRRC27, IER3, DYRK1A, EFNA1, RORA, SPG11, BCOR, ZNF583, ITCH, ZNF700, GPANK1, SOCS1, KIAA0930

Column: pcbi.1010761.s009.xlsx-Endo_GEMs-V2257
Genes (28): KAT6A, TRPM7, TMEM41B, AP3M2, ADNP2, ZNF605, FRYL, EBLN2, TAF8, MSL1, FAM219B, MTF1, ZFP90, SPHK2, FBLN1, C9orf72, ZDHHC1, NICN1, CCR10, ALS2, FAM184B, PAXIP1, PTPRB, GRN, BAG5, AMDHD2, TMEM140, PRKACA

Column: pcbi.1010761.s009.xlsx-Endo_GEMs-V2258
Genes (27): ITCH, GTF2H2, AHR, NDRG2, TUT1, TFEB, RAB33B, RFX1, SMCHD1, STXBP3, CCNL2, CDH13, TRPM2, LAMB2, BBS9, MGA, TOR1AIP1, ZNF417, CHRNE, PRRC2A, SYNE1, CASD1, HDAC7, PRKRIP1, MTMR3, KDM2A, DIP2B

Column: pcbi.1010761.s009.xlsx-Endo_GEMs-V2259
Genes (27): SHLD1, ZNF700, PDLIM5, GLMN, ASRGL1, ZNF160, ANKRD49, IKZF5, SEC24C, LRCH3, CERK, CHRNE, GLUL, ARRDC3, CTTN, SNX13, MLXIP, ZXDA, PCYT2, STX17, CC2D1A, IRAK2, NFIL3, NUP50, CYBRD1, AKAP7, TYMS

Column: pcbi.1010761.s009.xlsx-Endo_GEMs-V2260
Genes (27): SERAC1, SNX27, NEK9, TK2, SELENOO, MARCKS, GUCY1A1, SNED1, PHACTR1, C15orf40, HSPG2, SMOC2, NMB, DAPK2, FSAF1, ADARB1, ATP9B, PPP1R21, SKI, CSGALNACT2, EIF2AK3, SYNPO2, RAPGEF2, MAML2, JUN, PDS5B, KMT2B

Column: pcbi.1010761.s009.xlsx-Endo_GEMs-V2261
Genes (23): ITPKB, BOD1L1, PEX1, NDRG1, PALMD, BCAS3, LSR, GARRE1, TNK2, ACTB, HSD17B7, PABIR2, MCPH1, SLC20A1, OGFRL1, PRPF3, WDFY3, C3, DUSP1, IL4I1, CAVIN1, ELK3, ARL17A

Column: pcbi.1010761.s009.xlsx-Endo_GEMs-V2262
Genes (28): TIPARP, ATG13, CXCL13, USP11, ZNF48, STAT5A, PAQR8, RPRD1B, STAG3, MALL, KSR1, LHPP, PDK4, COL18A1, ANKAR, WDR76, MIB1, ZNF28, N4BP1, ATG7, METTL3, REC8, TAB2, VCAM1, ANXA1, KLF10, MRTFB, TRIP12

Column: pcbi.1010761.s009.xlsx-Endo_GEMs-V2263
Genes (26): KDM4B, CAMK1, PLEKHA1, VPS37B, BEX3, ITFG2, LRRC32, SS18L1, TIMP1, HES4, LRCH3, MDK, ZFP82, RCOR3, ZBTB26, KIAA0040, LYSMD3, NIPBL, NEK7, FBXO9, CCDC97, TIRAP, CPNE5, TRAPPC8, CHML, EPM2AIP1

Column: pcbi.1010761.s009.xlsx-Endo_GEMs-V2264
Genes (26): NOP9, PACS1, MPZL3, LYZ, DENND3, APOL3, EBLN2, TRANK1, IFI44L, ST6GALNAC3, ZNF544, WDTC1, LMCD1, FBXW4, COG5, ANKFY1, PGGT1B, ZNF611, PNP, ARL5B, PMAIP1, UBXN7, ISG15, EHMT2, FBXO46, SP140L

Column: pcbi.1010761.s009.xlsx-Endo_GEMs-V2265
Genes (24): TMEM127, VPS45, GABPA, ETFBKMT, ACKR3, MAP1LC3A, DMAC2L, NAA30, HOOK3, TDRD3, ZMYM6, BRD3, SF3A2, HYAL2, CEPT1, MGLL, FST, KLHL36, DHX8, LIG4, ZNF678, BHLHE40, PHF6, PTPRE

Column: pcbi.1010761.s009.xlsx-Endo_GEMs-V2266
Genes (26): PGAP1, PPP1R3E, TNKS, PCSK5, ATM, PIGA, EXOG, CALCRL, CASP2, IVNS1ABP, CNN3, ALS2, BBIP1, ARID2, LGALS3, JAG2, KCTD12, SCAF8, MYL11, PDK1, WDR83, CRIP2, ZNF582, ARMCX4, DUS2, RUFY2

Column: pcbi.1010761.s009.xlsx-Endo_GEMs-V2267
Genes (27): ZNF646, UBA7, AK9, CDADC1, UBE2W, CHST15, CCDC7, SOCS7, ROBO4, TUBB, SLC71A2, NPIPB5, S1PR2, TSPYL4, KLF9, RAD51B, NOTCH1, CHML, GAB3, EXOSC6, VPS50, SRF, ARL11, ZNF583, TRAPPC9, LPCAT2, SNAPC1

Column: pcbi.1010761.s009.xlsx-Endo_GEMs-V2268
Genes (28): KLF2, COMP, SNX27, TBC1D2B, SNX13, CNOT6, ARL5B, RNF39, HIGD1B, MTREX, PMEPA1, PPP6R1, MARCKSL1, ASRGL1, ZNF628, AQP3, SNX20, BRICD5, RRP12, ZNF136, NCKAP5L, RBM12, GATA2, CRCT1, FAM117A, GTF3C1, TCTA, HSPG2

Column: pcbi.1010761.s009.xlsx-Endo_GEMs-V2269
Genes (26): PAEP, FNDC3A, MTM1, ESCO1, PDLIM3, B3GAT2, AGPAT3, MTREX, SERPINA1, FAM76A, MAN1A1, ABLIM1, UBXN2A, NFE2, H1-0, ORC4, CALCOCO1, MFSD8, CD93, LYN, IRS2, PECAM1, ZNF385D, SERPINB9, SEC23IP, SPG11

Column: pcbi.1010761.s009.xlsx-Endo_GEMs-V2270
Genes (29): GATAD1, C1GALT1, CLCA4, MKNK2, USF1, NRP1, FRMD8, ISG20L2, DHX57, H2AC6, NUP107, ABCA1, FKBP4, TMEM41B, PANK2, DNAJC5, SMG7, SENP7, WNT5A, TASOR, CHIC1, GKAP1, RAP2C, E2F3, ACCS, CPEB2, C6orf136, SLC25A24, PWWP2A

Column: pcbi.1010761.s009.xlsx-Endo_GEMs-V2271
Genes (28): MX2, MMP3, OGT, ADNP2, IFIT2, RPP21, CARS2, INPP4A, BLK, CAVIN3, OGFRL1, RBBP5, SERPINB5, C3orf62, EHBP1L1, SACM1L, DPY19L3, DCP2, ZZEF1, A2M, KDM3A, GABARAP, DUSP6, CNOT6, OTUD7B, FEM1B, AFTPH, FBRSL1

Column: pcbi.1010761.s009.xlsx-Endo_GEMs-V2272
Genes (24): TSC22D1, EMILIN2, VPS13B, RUNDC1, DENND4B, ETFBKMT, PLOD2, PURB, ZDHHC18, TENT2, KDR, KLHL3, ZNF814, DPF3, USP12, IFRD1, TRIM59, WDR83, ATXN7L1, TRAPPC8, NEIL1, ELAPOR1, PTPN12, GGT5

Column: pcbi.1010761.s009.xlsx-Endo_GEMs-V2273
Genes (24): LZTR1, DBF4, OSBPL10, SLC9A6, FBXO11, ARHGAP1, ZSCAN9, WDFY3, TMEM100, PRPF18, SPRY1, TRAF6, TOB2, NKRF, NAA25, KLHDC10, TSC1, OASL, RBM10, UFL1, SCGB3A1, RAB13, SAMTOR, PPM1A

Column: pcbi.1010761.s009.xlsx-Endo_GEMs-V2274
Genes (27): HMG20A, NLRC5, METTL15, F2R, ARID3A, RAB1B, ABCB10, USP24, KBTBD2, MAP1LC3A, FAM43A, PIK3CA, CAVIN3, ZBTB20, ZNF480, PAXIP1, PLCXD1, HMBOX1, NOL4L, CD200, AMPD3, PYGL, ZNF414, RERE, PTPN9, CAMTA2, SLC38A7

Column: pcbi.1010761.s009.xlsx-Endo_GEMs-V2275
Genes (28): CASD1, ZNF426, DCTN4, DPF2, ZNF687, IL4R, AP4B1, DIABLO, FOXK2, NR5A2, WDR37, PHLDA2, ADAM17, APOL2, ZDHHC6, CDC42EP3, ZFYVE27, ARMCX3, ELMOD3, U2AF1L4, DENND1A, GON4L, EP300, ZNF148, RASSF7, EMP2, PSAP, TMEM131

Column: pcbi.1010761.s009.xlsx-Endo_GEMs-V2276
Genes (25): IFT38, SAMD4B, NBPF11, SERAC1, TFRC, EHMT2, TBC1D10B, XPC, TRAPPC11, TMEM209, LYRM9, MAML3, SLC2A1, TTPAL, ATG9A, RAB3GAP1, EPHX2, TPRN, NOL9, CAPN15, MGA, TMEM107, TWIST2, YLPM1, PARP6

Column: pcbi.1010761.s009.xlsx-Endo_GEMs-V2277
Genes (29): FAM8A1, CSNK2A2, ZNF839, JDP2, NEK4, PRMT7, TRMT10C, STRBP, ALS2, AP5B1, STIM2, TFF3, NEXN, POLR3A, NUP107, ATF7IP, SYNGR1, HOXD9, PTGR3, SAMD9L, LTB4R, IGF2R, ARL4A, PPM1D, ZNF626, RELT, TMEM170A, GAS6, TNKS2

Column: pcbi.1010761.s009.xlsx-Endo_GEMs-V2278
Genes (29): PARP6, TANGO2, ZNF785, GJA1, ZNF222, CLDN5, XPO4, HSPG2, PMP22, CHUK, TRAF5, PTGR3, SNX13, KDM3B, LIF, NACC2, QSOX1, CTSB, CCNY, MYLIP, SULT1C4, ESCO1, TBC1D25, GCNT2, SP1, DTX3L, ARSG, ACADSB, CHMP6

Column: pcbi.1010761.s009.xlsx-Endo_GEMs-V2279
Genes (29): C1orf21, PSMA6, RND3, CAPG, DUS2, ROBO4, IGSF8, CMPK2, SP3, SRF, LYAR, RPGR, FYCO1, NFATC2, DCP1B, MIA2, AXIN1, AP3M2, PIK3C2B, CA2, CENPB, GMIP, TCIM, WASHC2C, TBKBP1, MEF2D, TMEM191B, ERGIC1, MYCT1

Column: pcbi.1010761.s009.xlsx-Endo_GEMs-V2280
Genes (28): ABCB10, SLC39A10, RNF103, LIMD1, DYNC2I1, WDR59, KRT14, BACH1, SLC31A2, FRY, NAB1, USP19, DENND2C, RARA, UBE2W, PIK3R3, TIPE1, EMP1, NUDCD3, FAM199X, ZBTB37, ADA, ERCC6, TMT1A, CAMK1, RAB37, TDP1, GIMAP8

Column: pcbi.1010761.s009.xlsx-Endo_GEMs-V2281
Genes (26): CNEP1R1, AP3M2, SKIC3, ABCA1, METTL16, SELENOM, ZNF263, CFL2, EVI5, TDRD3, GPR160, ARHGAP26, CRIM1, ZNF10, FBLN7, EZH1, ATP10A, GEM, CXXC5, IKBKB, IER2, ESF1, SFXN5, TRIM41, ARHGAP17, RNF138

Column: pcbi.1010761.s009.xlsx-Endo_GEMs-V2282
Genes (25): KLF10, ACAT1, SLC25A38, CTC1, WDR73, FAM217B, NCK2, C2orf68, ZNF766, AP1S2, UBE2V1, ADAMTS9, SENP6, SERAC1, AP4E1, DDIT4, KAT7, C1orf21, PAQR7, XPC, BKGD, ZNF600, POU5F2, INTS6L, AQP1

Column: pcbi.1010761.s009.xlsx-Endo_GEMs-V2283
Genes (25): SGF29, TECPR1, ZKSCAN3, PDE12, INPP5A, ING3, SOCS3, USP19, LPGAT1, NBAS, CYP27A1, GALC, GALNT1, ANO6, ANKDD1A, C20orf204, PRIMPOL, APH1B, FAR2, MIB1, ZNF844, FCHO1, TCIM, MAPDA, CGAS

Column: pcbi.1010761.s009.xlsx-Endo_GEMs-V2284
Genes (28): PIEZO1, SLC35E2B, SC5D, SMAD1, PSEN1, NAPEPLD, COG2, NBN, SIRT1, KRT5, HYPK, DMTF1, GALK2, ZBTB1, TMCO6, DNAJC10, UBN2, PRKAG2, CCAR2, MED23, SOCS1, COL3A1, ZEB2, MED17, HINFP, ULK4, NIPAL3, IGIP

Column: pcbi.1010761.s009.xlsx-Endo_GEMs-V2285
Genes (27): HYCC1, VPS13A, TRIM35, MYD88, POGK, U2AF1, SGSM2, MR1, NPRL2, YTHDF1, NFE2L3, ZBTB35, USP12, SNCG, ZNF43, NR2F1, PSD4, PTCD3, CALCOCO1, PDZD8, SUN1, XRCC4, ARRB1, NUAK2, PPP6R3, ZMIZ1, FAM78A

Column: pcbi.1010761.s009.xlsx-Endo_GEMs-V2286
Genes (28): MAVS, ZBTB49, SCAMP1, ATMIN, KIF3A, SCGB3A1, GPD2, MAP3K1, THAP5, DUSP6, AKNA, SIGLEC10, FAM110D, SERINC2, CAPRIN2, SHLD2, RHOB, FAM53C, VNN2, CEP128, DHX8, LGALS8, SLC35E3, CTDSPL2, ZNF830, HDAC7, FBXW11, EGFL7

Column: pcbi.1010761.s009.xlsx-Endo_GEMs-V2287
Genes (29): SF3A1, EEIG2, MARCKS, TRIM11, EPB41, TBP, DBF4B, SLC25A53, TNFSF12, PRCP, TFF3, DHRS1, TOM1, BBS9, GTPBP10, CTBP2, HSP90AA1, TCP11L2, NEK5, MMP9, USP53, C2CD4B, GPD2, MAML1, OSTM1, ZNF480, JUNB, LAMC2, VPS33B

Column: pcbi.1010761.s009.xlsx-Endo_GEMs-V2288
Genes (29): TRPV2, TAF1A, ZDHHC21, ZNF738, PDLIM3, ZNF839, SGIP1, DRC12, PTGDS, CENPB, FBXL17, MMP9, ITGA9, ITPRID2, MBTPS1, NR3C1, ZNF282, ZNF557, TCEAL9, TNKS, SYNPO, SLC37A3, ATXN1L, ANKRD42, HTT, OGT, CORO7, SMG6, JARID2

Column: pcbi.1010761.s009.xlsx-Endo_GEMs-V2289
Genes (23): LSM14B, CES1, ZNF764, TRIM5, ZNF569, H2BC21, HILPDA, TNKS2, SPATA2L, BDP1, ST6GAL1, MAP2K4, JMY, AREL1, MALT1, RPAP2, TMEM167B, MLLT3, AASDH, DPYSL2, P4HTM, MBD2, IDE

Column: pcbi.1010761.s009.xlsx-Endo_GEMs-V2290
Genes (29): ZCWPW1, ETNK1, SH3BGRL2, C1R, CMTR1, TSPAN1, ACE, P4HA2, TNK2, TNFSF4, IL1R1, CNST, SLC35E1, MMP1, EFR3A, PANK3, PROSER1, FXYD6, ZC3H8, CLDN5, OTUD7B, KDM5C, RALGAPA2, USP33, NUFIP2, N4BP1, TUBE1, OTUD5, NDRG2

Column: pcbi.1010761.s009.xlsx-Endo_GEMs-V2291
Genes (23): KICS2, CYP1B1, EIF5AL1, SCN1B, NXPE3, KBTBD3, RCAN1, SETD7, NIPBL, MAP2K6, NGLY1, SEMA7A, CBLL1, RAD51D, FCER1A, PATZ1, SRF, MAP3K11, MPRIP, OLFML3, NPRL2, SHISA2, AKAP8

Column: pcbi.1010761.s009.xlsx-Endo_GEMs-V2292
Genes (29): TAF8, PLAT, OXSR1, ZNF721, PTER, NT5C2, RAD9A, RBMXL1, ZNF182, SLC2A13, ZNF317, ITPR1, XRN1, ZNF814, NPIPB5, CCL11, SOD2, H4C3, QSOX1, ZNF571, TMEM41B, PTCH2, ZNF316, ZNF160, MBTD1, RCHY1, SEL1L, TRAPPC8, EED

Column: pcbi.1010761.s009.xlsx-Endo_GEMs-V2293
Genes (28): PDLIM3, PM20D2, TDRD3, RBM41, AGO1, NFIL3, RBM12, TMCC1, ZNF512, NOMO1, NFYA, PUM1, MSL2, PLOD2, ZNF426, GALC, HHAT, FMR1, BLTP3A, ZBTB10, UGGT1, ZNF707, NEU1, RAI14, RBM14, TM6SF1, DUSP5, ZNHIT6

Column: pcbi.1010761.s009.xlsx-Endo_GEMs-V2294
Genes (27): ZBTB7B, ITGAM, FAM193B, GTPBP2, ZNF230, POLR2A, DYRK2, NFIL3, TRUB1, ARHGAP35, CMIP, UGGT1, IQCB1, LY6K, ETV6, TBC1D2B, LTN1, SLC39A9, ZNF677, WDR11, ATG7, GPR27, FOXO3, SCAPER, ZNF701, ATR, ARHGAP18

Column: pcbi.1010761.s009.xlsx-Endo_GEMs-V2295
Genes (28): PPP3CB, HCFC1, ZNF284, UBN2, VPS8, SCAF4, FRMD3, FAM13A, PDE12, VWA1, THUMPD1, RXRA, DYNLT2, HOXB3, MAP2K7, SF3A2, DUSP4, TRIB2, EGLN3, KIAA0586, WDR37, KIF19, MFSD11, ZNF267, HUWE1, SUPT20H, MDK, SNRNP48

Column: pcbi.1010761.s009.xlsx-Endo_GEMs-V2296
Genes (24): DPY19L3, MDM2, FUT8, ISG15, ADGRG1, BTAF1, MAP4K2, GALC, SMURF2, RUFY1, TPP2, GABARAP, ANGPTL2, RBM45, KDM3B, USP32, ZNF319, TCAF2, KLHL26, USF1, ZNF48, UBA7, FASTKD5, TBC1D14

Column: pcbi.1010761.s009.xlsx-Endo_GEMs-V2297
Genes (28): ST6GAL1, SPIDR, INTS15, ARRDC2, HELB, XPO7, PLEKHA1, NKAPD1, MEPCE, PGGT1B, TRAF6, GPX1, WDR73, ZNF256, RERE, NAA25, TMEM87B, ZNF91, PPP6R3, EIF4E3, AP1M1, PLPP1, SPON2, LGALS1, DGKA, BMI1, S100PBP, MBD6

Column: pcbi.1010761.s009.xlsx-Endo_GEMs-V2298
Genes (27): NIBAN2, CREBBP, SOCS5, ULK2, TM4SF1, THADA, SPRY1, SACM1L, FAM117B, ZBTB2, HBEGF, RC3H1, C1R, ARMH3, GMCL1, TRIB3, ZNF524, SEMA4F, S100P, ESCO1, FLVCR1, WDR5B, MKNK2, EGLN1, LEF1, ZNF783, PYROXD1

Column: pcbi.1010761.s009.xlsx-Endo_GEMs-V2299
Genes (25): ATF7IP, C2orf69, MTA2, CLDN11, ASXL1, LY6G5C, ING3, ACADSB, TUBB4B, GNS, SPOPL, P4HA2, VCPKMT, ZBTB24, PDGFRL, ANKRD49, ZNF224, PCNX4, AGO3, PEX39, ABCB7, ITGA10, TSPAN5, RASSF3, PPOX

Column: pcbi.1010761.s009.xlsx-Endo_GEMs-V2300
Genes (28): PCOLCE, AXIN1, TUBB, SOCS3, STIM1, PTTG1, CNBD2, LAYN, TM6SF1, MLLT3, D2HGDH, RAB27A, CEP128, RNF144B, PXN, ITGA5, TGFBR1, SPINK6, DUSP23, REC8, KIF2A, DNASE1L3, KLHDC10, VPS53, RUNDC1, MRPS31, CREB3L2, STYX

Column: pcbi.1010761.s009.xlsx-Endo_GEMs-V2301
Genes (25): TCF4, PALMD, CORO7, USP38, OLFM2, CDK11B, PRRC2A, FMR1, PDGFRL, ARL17A, APOE, BACE2, DERL3, STAM2, BORCS6, ZDHHC20, CCNB1, SLC38A9, CRIM1, USP19, FUCA1, TRPV2, SLC39A10, FHL1, LMOD3

Column: pcbi.1010761.s009.xlsx-Endo_GEMs-V2302
Genes (27): FAM25A, TMPRSS11B, NSF, PTER, ZDHHC17, TUBA1A, SUN1, IKZF5, IL4R, ZNF551, CPPED1, DNHD1, PHKG2, TYK2, ZRANB1, ZNF419, METTL17, ARL4A, NVL, DAAM1, ZNF682, POLG2, TBPL1, BEX2, ASB8, NPC2, TRPM7

Column: pcbi.1010761.s009.xlsx-Endo_GEMs-V2303
Genes (26): TUBA1A, PRPF39, GMIP, CPD, MIOS, PLCXD1, PPP1R3B, IFI6, GDF11, ARAP1, TEPSIN, SLC38A9, LYST, DIDO1, SNX27, CLK4, SYNE1, RABEP2, ATXN2, ARL17A, PMP22, CA11, CC2D1A, MLLT6, ME2, APBB3

Column: pcbi.1010761.s009.xlsx-Endo_GEMs-V2304
Genes (25): ABHD14A, ACSS2, ARK2C, MKNK1, DCAF8, TCF4, KHDC4, MTMR6, PLOD2, PRPF18, CDK6, TUBGCP6, JADE2, PPM1M, FAM219B, ENPP2, CNOT6, COG1, NLK, PCDH12, SESN3, RBM41, SUSD6, PCNX4, GGA2

Column: pcbi.1010761.s009.xlsx-Endo_GEMs-V2305
Genes (25): SF3B3, C12orf76, UBE3D, CHFR, CPNE5, ECHDC2, LETM2, AKAP8, TSHZ1, LGALS1, OTUD1, SMAD3, ZNF548, DCAF1, ZNF91, LPAR6, NUP98, ADM5, SMAD4, ZC3H10, RIPK3, SRGAP3, CHKB, RAPGEF3, CSAD

Column: pcbi.1010761.s009.xlsx-Endo_GEMs-V2306
Genes (27): NUP153, ZKSCAN1, SPRR2D, PUS10, ZFYVE26, ZEB2, AP1G1, KLHL18, NCOA3, PITPNM1, CPEB2, ACAP3, ARHGAP35, SCRN2, ARIH1, ZNF764, AMN1, USP24, GPS2, GARIN2, NAALADL1, N4BP1, ZNG1E, PDE2A, STARD4, CMTR1, NDRG1

Column: pcbi.1010761.s009.xlsx-Endo_GEMs-V2307
Genes (29): PATZ1, SUCO, ZNHIT6, ELK3, DNMT3A, TPCN2, MGST2, KCNK5, TSHZ2, KIAA0319L, MINDY2, ZNF43, PLXDC2, CXXC1, ITM2C, FSTL1, TRIM66, ANKFY1, CEP135, MBOAT7, SAMD8, PTTG1, ZNF263, AP3M1, MYADM, KIF3A, MADD, PPTC7, ZMYND11

Column: pcbi.1010761.s009.xlsx-Endo_GEMs-V2308
Genes (27): DDX51, BLTP2, BCL2, LATS1, TCN2, TRPM2, ZNF440, LRRC14, OCEL1, ARID1A, FASTKD5, CRIM1, FHIP2A, CRY1, MED15, NCOA2, SLC26A2, SYNM, IL6ST, SPTBN1, MAPDA, GRK5, WDR27, CNOT4, TRIM39, ME2, TMEM107

Column: pcbi.1010761.s009.xlsx-Endo_GEMs-V2309
Genes (27): FHIP1B, DHX30, FAM117A, PRICKLE4, SNAI1, ABI3, PRR12, SLC18B1, FSCN1, ECD, PTCD3, S100A16, TUBE1, ZNF248, BEX4, ADGRF5, MAP2K6, BLOC1S3, PBRM1, WDFY3, NSF, RBM26, GABPA, MBTPS1, TCTN3, POMC, CALCOCO1

Column: pcbi.1010761.s009.xlsx-Endo_GEMs-V2310
Genes (26): CDKN1C, CDH13, DYNC1LI2, PDE7A, ALDOC, SUPT20H, ASRGL1, PRSS23, TTC12, IFI30, POC5, EGR3, ASPSCR1, CRTC2, DGKA, SGMS1, COX7A1, GSE1, CCDC50, ZBED2, CLEC16A, GNG7, GPATCH2L, MAGT1, PROSER1, NADSYN1

Column: pcbi.1010761.s009.xlsx-Endo_GEMs-V2311
Genes (27): ERN1, AGPAT3, SHROOM1, HERC1, NOSTRIN, CAV1, METTL22, SCGB3A1, PPFIA1, DOCK11, PLEKHN1, ATOSA, TULP4, ZBTB33, KLHL2, APBB3, ADAT1, MGA, ARHGAP26, SETX, CTDSPL2, SYNGAP1, CTC1, ACAP3, TRMT6, RIPK2, MBOAT7

Column: pcbi.1010761.s009.xlsx-Endo_GEMs-V2312
Genes (28): HNRNPUL2, DXO, PCYT2, ATG16L2, PSEN1, RAB5B, CDH13, DSG3, CHERP, TDO2, CUL3, SAXO6, TMCO6, C17orf67, GSE1, MIGA1, PPP1R12C, NOTCH1, RGCC, IGFBP5, WDR44, ETNK1, XIAP, CMPK2, PLXNB2, SGK3, PRMT7, P4HA2

Column: pcbi.1010761.s009.xlsx-Endo_GEMs-V2313
Genes (28): MED13L, NUP98, ZSWIM9, TMEM120A, PTPRN2, ZFYVE28, MAP3K1, TRMT6, KPNA6, CTDP1, PRRC2A, FAM219B, ARHGAP19, SLC26A2, ZNF563, EMP1, TIRAP, SLC43A2, DLG1, UBR2, SFXN5, ALG13, ARID1B, UBE2G2, LYST, SCPEP1, FAM76B, CHCHD6

Column: pcbi.1010761.s009.xlsx-Endo_GEMs-V2314
Genes (26): ZNF91, NUDT19, WASHC4, PXN, MFSD11, HENMT1, USP7, ZNF783, TTL, PGGHG, IFI27, ZNF75A, TOR1AIP1, MDM4, JAZF1, SETD2, FSTL1, NOL4L, SSH1, USP38, SEC23A, PBRM1, GMPR, SLC39A9, LHFPL6, THEM4

Column: pcbi.1010761.s009.xlsx-Endo_GEMs-V2315
Genes (26): SELE, ARHGAP35, CUL9, HELZ, INAFM2, STAG1, FSAF1, MYO5A, FOXO3, APAF1, NCOA2, ZNF217, PBX3, ZSCAN26, AFTPH, MAGIX, CYP2R1, ADNP, ATP6V0A2, THAP7, LRRC27, NPRL2, CXCL8, ERO1A, ESCO1, SESTD1

Column: pcbi.1010761.s009.xlsx-Endo_GEMs-V2316
Genes (27): FGF4, IFI6, NINL, C2orf42, STRIP1, SETD5, SLC26A11, DCAKD, COL4A2, PPM1A, MPPE1, PCBP3, AKAP17A, DNAJB1, NR4A1, ZBTB22, TSPAN13, DDX60L, CCNT1, DIAPH2, SPRY1, SNCG, CCNB1, TSPAN7, ANKRD28, CDK11A, ENHO

Column: pcbi.1010761.s009.xlsx-Endo_GEMs-V2317
Genes (27): ABRAXAS1, FHIP2B, GPX3, CWC22, DHX40, NXPE3, OXSR1, RC3H2, FUCA1, MIA3, TCHP, SLC7A6, TPP2, PROSER3, ZYG11B, STX16, BKGD, ZNF778, ARL4C, ADAM17, APLNR, ITGA5, INAFM2, RBM47, C11orf71, PDPN, XAB2

Column: pcbi.1010761.s009.xlsx-Endo_GEMs-V2318
Genes (26): NFIB, SMARCC2, PSMA6, USP28, INAFM2, TBPL1, CKLF, WWP1, TNKS2, XBP1, PDGFA, ABHD13, CD40, ADAMTS5, SLC7A11, GNG7, PURB, NFKBIA, HOXB4, SDR39U1, BBS2, MBD5, JOSD1, TRPM7, BORCS5, HIPK2

Column: pcbi.1010761.s009.xlsx-Endo_GEMs-V2319
Genes (27): ADNP, MICAL3, SFR1, CAMK2D, RCBTB1, NCOA1, VPS54, PPP2R5A, SLC27A3, CARF, NNMT, VPS8, RXRB, JUN, ARHGAP17, ABHD17A, GRAMD1B, ITGA9, OGG1, ARHGEF3, ACER3, EPS15L1, RANBP10, GNG2, MT2A, WAPL, PDLIM1

Column: pcbi.1010761.s009.xlsx-Endo_GEMs-V2320
Genes (28): PSEN1, SELENOO, RBMXL1, CHRNE, BEX3, OAS1, PARP10, INTS4, PCYT1A, BTN2A1, HOXD9, SLC12A6, MGST2, OTULIN, RPS6KB1, ZBTB1, TRIM25, LYST, PAPOLG, TSPAN4, CUL2, NUP160, H3-5, IQCB1, PEX6, ATG16L2, GALT, ZDHHC17

Column: pcbi.1010761.s009.xlsx-Endo_GEMs-V2321
Genes (25): CFAP20, ESAM, MRC1, GXYLT1, AKT3, SUN1, DCP1A, CBX4, CES2, WWC3, MAPK11, ZMYM6, WDR27, TEP1, PMP22, MX1, PALMD, USP36, CTBS, KRT75, ZNF675, KANSL1, ADAM17, DHRS1, CPE

Column: pcbi.1010761.s009.xlsx-Endo_GEMs-V2322
Genes (28): OSBPL7, CD200, CBLL1, CCDC174, ELMOD3, ZMIZ1, ZNF335, JADE2, CCNT2, ADGRL2, LYST, PLPP1, GAB2, FAM228B, RPRD1B, MXRA5, MED26, TMEM209, CCL23, ARIH1, SUPT6H, HENMT1, USP12, NAA16, PLEKHG3, FAM43A, WDTC1, ZNF506

Column: pcbi.1010761.s009.xlsx-Endo_GEMs-V2323
Genes (28): ATP6V1A, NAALADL1, GSR, RNF14, IFI27, TM6SF1, LYAR, ADGRF5, NOSTRIN, MORC3, CENPF, YY1AP1, ARHGEF11, TAOK2, RRM2B, PI4KB, GBP5, ID3, MAML1, RORA, PSPC1, NOP9, RIC8B, SKIC2, TEPSIN, SPRR2A, MMRN2, ORC2

Column: pcbi.1010761.s009.xlsx-Endo_GEMs-V2324
Genes (27): HSPA1B, P4HA1, ASNSD1, MPHOSPH9, ATXN7L3B, IGFBP4, MFSD8, RASSF4, LZTR1, HSD17B7, ASXL1, SLC39A10, ITFG1, SH3BP2, CHORDC1, RBM12B, RANBP6, HMGCS1, CARF, MRNIP, PAPPA, ZNF280C, CTDSPL2, SLC17A5, CASC3, SEMA4A, CXorf38

Column: pcbi.1010761.s009.xlsx-Endo_GEMs-V2325
Genes (26): ATP6V1B2, VPS13A, EZH1, SCO2, NUAK2, POU5F2, CXCL6, EXD3, PLVAP, MT1X, ACTN1, ZBTB49, DUSP14, TIPE1, PARP6, TAB2, FRMD4B, DICER1, CEBPD, DDX10, ZNF440, C5orf63, MOAP1, POFUT2, PRKRIP1, CXorf38

Column: pcbi.1010761.s009.xlsx-Endo_GEMs-V2326
Genes (26): SCRN2, IRAK1, VPS53, MRPL53, TMEM120A, SAMD10, ACAT1, MTHFR, MLKL, GRN, PDLIM4, C16orf54, SERPINB7, VIRMA, ZNF263, BAZ2B, ZNF875, MAPK14, MCM3AP, C1QTNF3, CCDC102B, BBIP1, DDX19A, POFUT4, ACVRL1, MFSD11

Column: pcbi.1010761.s009.xlsx-Endo_GEMs-V2327
Genes (28): RPRD1B, PGPEP1, ZNF121, DHX8, ERCC6, ACKR3, SCRN2, ANKHD1, SPIN2B, PLPP5, DCAF5, DLL4, INAFM1, AASDH, POC5, DES, CDKN2D, F8, MMP2, ZFP62, GATAD2A, DIPK2A, EMILIN1, SNCG, KRIT1, CPLX1, BBS9, MTA2

Column: pcbi.1010761.s009.xlsx-Endo_GEMs-V2328
Genes (26): SLC49A3, HOXB4, NAGA, ITPRID2, LZTR1, TARBP1, CAVIN1, IRAK4, U2AF1L4, DNAAF9, EED, RSAD2, EXOC6, NSMAF, LMNB1, HS3ST1, HDAC4, ETV2, SRGN, PLBD1, BRAF, ATP6V1B2, BRD9, VPS26B, HIPK1, PDE4D

Column: pcbi.1010761.s009.xlsx-Endo_GEMs-V2329
Genes (24): TMCC1, APOE, PDE7A, FLVCR1, DGLUCY, LAMA3, GBP1, BLTP1, RNF111, CNTNAP3B, XRCC4, TCIM, MIA2, PPP3CB, CMC1, SDR39U1, GATA2, CCDC191, HLX, ZNF480, BCOR, DENND1A, AMDHD2, SRGAP3

Column: pcbi.1010761.s009.xlsx-Endo_GEMs-V2330
Genes (26): NAA16, RPAP2, TM4SF18, COL9A3, SOCS3, PDE12, SLC43A2, CLSTN3, AGL, SMIM8, NUP58, RAB8B, FBRS, SUSD6, SMARCA2, SMCHD1, YOD1, LRP2BP, NOXA1, MID1IP1, TPP2, SCPEP1, TXNIP, SQLE, HILPDA, FAM193A
